Gene lists read by software from the paper's tables and supplementary files (Rummagene). Names were converted to human gene symbols, whatever the organism studied; row order is not kept.

Genes (9): ALCAM, ANPEP, CD44, CD59, ICAM1, ITGB1, MME, NGFR, NT5E
Column: SRCM2011-276463.nxml--Marker
Caption: surface markers has also shown some similarities and differences between MSCs and Ewing's sarcoma (**Table 1**)  Cell surface marker analysis of mesenchymal cells and Ewing's sarcomaCD10CD13CD29CD44CD45 (leukocyte common antigen)CD54CD59CD73CD99 (MIC2)CD105CD 117 (c-kit)CD166CD271VimentinCaveolin-1DesminCytokeratin

Paper: PMC2952797
